Paper: PMC5413350
Gene lists read by software from the paper's tables and supplementary files (Rummagene). Names were converted to human gene symbols, whatever the organism studied; row order is not kept.

Column: elife-22054-supp11.docx-0-Gene_Symbol
Caption: resistin, RETN; pyruvate dehydrogenase phosphatase 1, PDP1; and calcium/calmodulin-dependent protein kinase 1, CAM-KK 1 (**Supplementary file 11**)  Differentially expressed genes in metabolism and nutrient sensing in A. maculatum.DOI: http://dx.doi.org/10.7554/eLife.22054.038
Genes (14): ACP7, APOA4, CAMKK1, COX6B1, LIPM, LRP2, MGAM, MTTP, PDP1, RETN, SLC34A2, SLC4A11, STEAP4, VGF

Column: elife-22054-supp12.docx-0-Gene_Symbol
Caption: The observed increased expression of salamander villin 1 (VIL1) in cells with intracellular algae (**Supplementary file 12**)  Differentially expressed genes in motility in A. maculatumDOI: http://dx.doi.org/10.7554/eLife.22054.039
Genes (5): ACTB, NEK3, PTK6, TMSB4X, VIL1

Column: elife-22054-table2-data1.xlsx-Sheet1-Gene_Symbol
Caption: complete list of annotated, differentially expressed algal genes can be found in the file **Table 2—source data 1**  Differentially expressed salamander transcripts, annotations, functional groupings, and expression statistics.DOI: http://dx.doi.org/10.7554/eLife.22054.015
Genes (61): ACP7, ACTB, APOA4, ARHGAP20, BCL2L14, C9orf152, CAMKK1, CDH2, CNFN, COL1A2, COX6B1, CXCL10, CXCL8, ERCC6L2, ERCC8, GCNT7, GFRA4, IFT46, IL1B, IL7, KAZALD1, LEAP2, LIPM, LRP2, LY6E, LY6H, MAGI1, MGAM, MMP21, MTTP, MYL7, NDRG2, NEK3, NEK8, OLFM4, PDP1, PLEKHA2, PMEL, PROM1, PTK6, RAB40B, RBP2, RETN, RPL15, SF3B4, SFRP2, SGK1, SLC34A2, SLC4A11, SMIM3, SNX10, STEAP4, TGFBI, TMSB4X, TNIP1, VGF, VIL1, VMO1, ZBTB12, ZIK1, ZNF773

Column: elife-22054-supp8.docx-0-Gene_Symbol
Caption: There are seven transcripts (e.g. SGK1; GDNF receptor alpha-4, GFRA4; thymosin beta 4, TMSB4) (**Supplementary file 8**)  Differentially expressed proliferation genes in A. maculatumDOI: http://dx.doi.org/10.7554/eLife.22054.035
Genes (7): ARHGAP20, BCL2L14, C9orf152, GFRA4, NDRG2, PLEKHA2, SGK1

Column: elife-22054-supp9.docx-0-Gene_Symbol
Caption: Our data reveals a limited immune response of embryonic cells with algal endosymbionts (**Supplementary file 9**)  Differentially expressed genes with immune functions in A. maculatum.DOI: http://dx.doi.org/10.7554/eLife.22054.036
Genes (11): CXCL10, CXCL8, DUOX1, IL1B, IL7, LEAP2, LY6E, LY6H, MUC1, OLFM4, TNIP1

Column: elife-22054-supp10.xlsx-NFkB_Expr-Gene_Symbol
Caption: IL8, IL1b, CXCL10 and TNIP1 (with TNIP1 also being a negative regulator of NF-κB) (**Supplementary file 10**)  NF-κB and TLR response gene expression levels in salamander cells with algal endosymbionts.DOI: http://dx.doi.org/10.7554/eLife.22054.037
Genes (295): ABCA1, ABCB4, ABCB9, ABCC6, ABCG5, ABCG8, ADAM19, ADH1A, ADORA2A, ADRA2B, AGT, AHCTF1, AKR1C1, ALOX5, AMACR, ANGPT1, APOE, APP, AQP4, ARFRP1, ART1, ASPH, ASS1, ATP1A2, BACE1, BAX, BCL2L1, BCL2L11, BCL3, BDNF, BGN, BLNK, BMI1, BMP2, BNIP3, BRCA2, BTK, C3, C4A, C4BPA, CASP4, CAV1, CCND1, CCND2, CCND3, CD209, CD40, CD80, CDK6, CDKN1A, CDX1, CEBPD, CFB, CFLAR, CHI3L1, CHUK, CIDEA, CLDN2, COL1A2, CR2, CREB3, CRP, CTSB, CTSL, CXCL10, CXCL8, CXCR1, CXCR2, CYP19A1, CYP27B1, CYP2E1, CYP7B1, DCTN4, DIO2, DMTF1, DNASE1L2, DPYD, DUSP1, E2F3, EBI3, EGFR, EGR1, ELF3, ENO2, EPHA1, EPX, ERVW-1, F11R, F3, F8, FABP6, FAS, FASN, FCER2, FN1, FOS, FTH1, G6PC1, G6PD, GAD1, GADD45B, GATA3, GBP1, GCLC, GCLM, GCNT1, GJB1, GNAI2, GRIN2A, GRM2, GSTP1, GUCY1A2, GZMB, HBE1, HBZ, HGF, HIF1A, HLA-B, HMOX1, HOXA9, HPSE, HSD11B2, HSD17B8, HSP90AA1, IDO1, IER3, IFI44L, IGFBP2, IKBKB, IKBKG, IL1B, IL1RN, INHBA, IRF2, IRF4, IRF7, JUNB, KCNK5, KDM6B, KITLG, KLF10, KLK3, KLKB1, KRT15, KRT3, KRT5, KRT6B, LAMB2, LAMC1, LBP, LEF1, LGALS3, LIPG, LTF, MAP4K1, MDK, MMP3, MMP9, MTHFR, MUC2, MX1, MYB, MYC, MYLK, NCAM1, NFKB2, NFKBIA, NFKBIB, NFKBIE, NFKBIZ, NGF, NLRP2, NOD2, NOS1, NOS2, NOX1, NPY1R, NQO1, NR3C1, NR4A2, NUAK2, OPN1SW, OPRD1, OPRM1, OXTR, PAFAH2, PBX1, PDE7A, PDGFB, PGK1, PGLYRP1, PIGF, PIK3CA, PIM1, PITX3, PLA2G1B, PLAU, PLCD1, PLK3, PLP2, PPARGC1B, PPP5C, PRDM1, PRF1, PRG2, PRKACA, PRKCA, PRKCD, PSG6, PSMB9, PSME1, PSME2, PTAFR, PTEN, PTGDS, PTGES, PTGIS, PTGS2, PTPN1, PTPN13, PTS, PYCARD, RACK1, RAG1, RBBP4, RDH5, REL, RELA, RELB, REV3L, RIPK2, S100A10, S100A4, SAT1, SCNN1A, SDC4, SELENOP, SELENOS, SELP, SENP2, SERPINA1, SERPINA3, SERPINB1, SERPINE1, SERPINE2, SH3BGRL, SKP2, SLC11A2, SLC16A1, SLC26A1, SLC38A1, SLC3A2, SLC6A6, SNAI1, SOD1, SOD2, SOX9, SPI1, ST6GAL1, ST8SIA1, STAT5A, SUPV3L1, TACR1, TANK, TFEC, TFF3, TFPI2, TGM1, TGM2, THBS1, TICAM1, TIFA, TLR2, TLR9, TNC, TNFAIP2, TNFAIP3, TNFRSF9, TNIP1, TP53, TRAF2, TRPC1, TWIST1, UBE2M, UCP2, UGGT1, UPK1B, VCAM1, VIM, VPS53, WNT10B, XDH, XIAP, YY1, ZNF366

Column: elife-22054-supp10.xlsx-TLRs_Expr-Gene_Symbol
Genes (94): AP1S3, ARRB2, BCL10, BTK, CACTIN, CAMK4, CARD9, CASP8, CAV1, CD180, CHUK, COLEC12, CTSB, CTSS, CYBA, DAB2IP, DDX3X, DYNC2I2, EEA1, FADD, FLOT1, GFI1, HSPD1, IKBKB, IKBKG, IRAK4, IRF1, IRF3, IRF5, IRF7, ITGAM, ITGB2, LBP, LGALS9, LGMN, LGR4, LRRFIP2, LTF, MAP3K1, MAP3K3, MAP4K2, MAPKAPK3, NFKBIA, NLRP3, NLRP6, NOXA1, NR1H4, NRROS, PDPK1, PELI1, PELI2, PGLYRP1, PIK3AP1, PIK3R4, PLCG2, PTK2, PTPN22, PXN, RAB10, RAB7B, RELA, RFTN1, RIPK1, RIPK2, RNF216, RPS27A, RPS6KA3, RPS6KA4, S100A8, S100A9, SFTPD, SMAD6, SMPDL3B, TAB1, TAB2, TANK, TICAM2, TLR1, TLR2, TLR3, TLR5, TLR9, TNFAIP3, TRAF2, TRAF6, TRAFD1, TRIL, UBA52, UBB, UBE2D1, UBE2D2, UBQLN1, WDFY1, ZC3H12A
